Gene lists read by software from the paper's tables and supplementary files (Rummagene). Names were converted to human gene symbols, whatever the organism studied; row order is not kept.

Genes (11): PIAS2 SOCS2 SOCS3 PIAS1 SOCS6 SOCS7 PIAS3 SOCS1 SOCS4 SOCS5 PIAS4
Column: jci-133-167053-s031.xlsx-Figure_3F-Unnamed_0
Caption: Supporting data values

Paper: PMC10541186
